Paper: PMC6478727
Source: Rummagene, which extracts columns of genes from supplementary tables. Genes are given as human symbols even where the study used another organism, and not in the table's order.

Column: 41598_2019_42676_MOESM2_ESM.xlsx-DEGs_White_Vs_Black-Gene_Identifier
Caption: of 2479 DEGs, of which there were 57 lncRNA and 2422 mRNA (Supplementary Table **3**)  Supplementary Table 3
Genes (1124): CD7, INPP4B, LDHD, GALNT17, IL34, RARB, CCN4, TPRG1, TCHHL1, STK39, SHTN1, GGACT, NATD1, WNT3, SLC38A4, IKZF2, CAPN12, SLC4A1, RAB44, FRY, DBP, TSPAN18, CD300LF, LPXN, SERINC5, SESN3, UBN2, SLC30A1, TIMP1, SLCO2B1, ATP12A, PAIP2B, ANKRD35, BCL3, SIRT6, KLF5, MEF2A, DLG1, STARD9, KLF2, KCTD12, LGI3, CXADR, TUBA8, CCL27, SHH, CCL21, IGSF10, DIS3L2, FRAS1, MYOM3, S100A2, PVR, CNTNAP1, KMT2C, CEBPE, TBC1D12, KIAA0408, FOSL1, EFR3B, STAB1, GPRC5A, PARM1, SAMD12, PLCXD2, FOXI3, IL13, IPCEF1, SLC38A3, PMEL, ABCA5, WASF3, BHLHE23, ZNF710, CAVIN2, FRMD3, GRAP2, FAM167A, SLC38A6, KIF3C, AKAP4, ITGA9, KLF4, ANGPT2, YPEL1, ACSM1, LTF, NHSL2, ALDH1A2, MYO5C, ADM, IL37, ZFHX3, PPM1H, SCUBE2, CD274, BTNL9, RNF222, CTIF, HPDL, FMN1, PPP1R1B, SLC7A8, TIGD7, BNC2, IGF1R, VPS13D, BATF3, CACNA2D1, SMPDL3B, AHCYL2, SLC60A1, KCNMB4, GRP, CAMK2D, SLITRK6, SPINK9, CERS3, BCO1, TYRP1, PDGFD, HS6ST2, CA11, ABCG1, KALRN, PLEKHA5, PTPN4, ETV6, SDF2L1, S100A3, WIPF3, KLHDC1, HS2ST1, NDNF, IPMK, DDC, CDK19, ADGRG6, CUX1, PRELID2, NR1D2, CHST1, TNFRSF11B, COL6A6, PTN, CRPPA, ZDHHC14, ASS1, ITPR2, MAN1C1, RELN, PODN, PADI4, HSBP1L1, WNT5B, DNMBP, GALNT8, CCNG2, CNTRL, PPM1L, RALGAPA2, CHP2, GALNT16, VNN2, PTPN13, CPNE5, PTPN14, PI16, MARCHF8, SLAIN1, STC2, NCKAP5, ITGAM, SNX29, REST, GKN1, ASPA, CYSRT1, DOCK5, KRABD3, ARHGAP42, ATP7A, ARB2A, CGNL1, MAST4, PSME2, CECR2, CDH13, ROBO2, AGAP2, RABGAP1L, GEM, XG, CCDC85C, SVIL, RRP9, PLLP, ATRNL1, LOXL4, FER, SCARA5, ABCA1, IRAG2, THOC6, VPS13B, NTN1, CA10, SH3BP5, TNK1, CELF2, NHS, HMGCS2, WNT7B, ANOS1, WNK2, BTBD3, PDK1, CCDC85A, TMEM192, SH3D19, EDA, VWA8, ROBO1, HLF, PGLYRP1, GAN, RND1, COLEC12, SELE, CA13, NT5C, PTPN21, QTMAN, ZMYM4, OTOR, GPRC5D, PPP2R5E, PTX3, FOS, PRR7, EPSTI1, MTURN, CXCL8, ISG15, C1QTNF1, BLTP1, SLC12A2, FAM3B, PHACTR1, EXOC6B, NPHS2, GNG4, MAT1A, SATB1, SIPA1L2, FAM107B, EXTL3, IGF2, AFG1L, DUSP19, SYNE1, ENTPD3, P2RX1, TGM6, HSPA2, PNMA8B, BNIP3, NPTX2, SEMA6A, UTRN, COL4A6, CARMIL1, HIPK3, PTPN3, PIK3IP1, SVEP1, ST8SIA4, BFSP2, DOCK8, HEYL, SLC44A3, CCDC80, STK3, COL21A1, KIT, TNFRSF19, SLC6A15, HECA, RBMS3, MTCL2, ZNF618, COL17A1, LRRC17, EDIL3, CNTN1, ADAMTS15, MAP2K6, AMOT, POU2F1, SLC40A1, NINL, PBX1, MYOC, PDE4C, CSF2RB, SLC39A8, FRZB, SHISA2, SLC45A3, CDON, CELSR1, PDE1C, XXYLT1, MSRB3, RGS18, DACH1, SLAMF9, PDZRN3, TBCEL, FAM13A, NID1, RDM1, ARHGEF26, MAP1LC3C, GOLIM4, ATP10B, ARID1B, GLT1D1, SLC9A9, FNIP2, THBS4, SLCO3A1, LEF1, GDPD2, MTCL1, GOLGA7B, ZNF652, HLCS, KIAA1328, CA12, PDZD2, BCL2L15, C3, FRS2, ST7L, ZC3H6, DUSP1, ITGA11, RGS22, LRRK2, TBX19, DIRAS2, MREG, CILP2, PPP1R16B, SYK, PHACTR2, SNCB, NEU2, METTL25, COLEC11, UBE2D1, FGF7, KMT2A, KLK6, COL6A5, KIAA1217, ZFAT, SMPD3, KIAA1549, PIK3CG, RGS16, ASB13, SACK1D, JAZF1, SRCIN1, TIAM1, AKAP12, HOXC13, SELP, PCDH20, PARD3B, CTH, CHRDL1, ATXN1, EMG1, CCN2, LMTK2, STOX2, HACD4, PTCHD1, RNF39, OTOP2, GDA, SNAP25, DEPDC1, PIK3CB, CLIP4, DOCK9, TTPAL, ADGRG3, DZIP1L, SOX6, SYTL3, HERC3, FHIP1A, ISLR, GNAQ, S100A7, CSDC2, METTL24, PER1, TNN, BANK1, CPEB4, ERC1, GCNT1, DIPK1C, DYRK1B, MEOX1, HUNK, PDE5A, SLC5A8, SYTL2, ASL, CYRIA, NPM3, DKK2, CSF3R, HEPHL1, HECTD4, RPS6KA5, CALCRL, ADAMTS12, PLXNA2, TULP4, TAGAP, ETV4, MESP2, SHISAL1, STK32A, TRPC1, TBC1D5, KRT39, CFB, IGFBP3, SELENOI, LPIN3, IFI44, ATAD2B, RAB11FIP1, DIP2C, FYB1, SLC24A3, ZHX3, IL5RA, CORIN, PIK3R6, CACNA2D3, MB21D2, FBXO32, ACTBL2, FOSB, CBX7, SH2B2, CPED1, CAB39L, PLA2G6, RALGPS2, C1QTNF5, TCEA3, TNIK, FGFBP1, ELN, MEF2C, XRCC4, HS6ST1, KLK8, PDGFRL, HSPB8, COXFA4L2, HMBOX1, RAP2A, DRC1, TTBK2, ZNF704, CLASP1, RCN3, BCHE, ALOX5AP, APBB2, ITPRID1, DOK2, PDE10A, ISM1, FHDC1, ARHGAP26, MAGI1, FAM107A, MXRA8, PLCL2, TET2, MYO1D, SASH1, FLT3, MIB1, OSR1, CX3CL1, ANTXR2, XRRA1, RCSD1, CLEC7A, MINDY2, ECE2, CCDC73, SNN, ITK, NAALADL2, TOX, FGF21, PMS1, COL6A2, THSD4, PFKM, FHIT, PHLPP1, KLF12, CCL17, CEP63, SRGAP2, SOCS3, DNAJC6, TESC, RC3H1, WNT3A, MSX2, EFCAB9, BCAS3, HIGD1B, ECSCR, AEN, PDK4, FGF5, TNFAIP6, ATP5MC1, ATP2A3, GATA3, RHBG, LMTK1, GLDN, GMCL1, JMY, KDM4C, COL4A5, FAT4, PITPNM3, MANF, ARHGEF28, CA6, TMEM71, CBFA2T2, CRNN, RTP4, KLHL29, TMEM117, SDS, FHL5, DOCK4, ISG20, MYO6, DENND1B, DYNC2H1, RASL10B, PSD3, KIF26B, PTGES, KRT4, SH3RF2, SMARCA2, CAMK1D, KITLG, SLC22A23, PAPPA, SMIM5, ATF7, AHCY, AFAP1L2, FRMD4A, KRT26, TTC32, S100A1, SEL1L3, TANC1, PRDM5, MAML3, NUP210, DKK1, SP2, SLC9A7, SMOX, CHD6, TENM3, CYGB, PLAGL2, STIM2, SMAD9, TMTC1, TNRC6B, PLCG2, KBTBD3, RBBP8NL, LPL, NCOR2, ETNPPL, MMP1, COL24A1, ADAMTS4, TNFRSF12A, ADARB1, TPPP, FGFR4, MYCBP2, CPEB3, TFDP2, BACH2, GANC, KCTD4, PLIN3, NCOA2, FAM20B, IKZF3, KLF13, TRERF1, PHTF2, PLXDC2, SBF2, KRT72, AFF1, ZNF407, SEC14L5, OLFML2A, DYNLRB2, OSR2, CNNM2, LAMC3, GMPPB, VSIG8, FABP3, RPTOR, CHCHD4, TTC28, SLURP1, VAV3, GRK4, REL, CD207, CDK14, HIPK2, WNT2, SOX5, SEMA3C, TNC, S100A12, MMP19, CLCF1, PDPN, CPEB2, TMEM108, KCNK18, OPHN1, LNPEP, SLC49A4, HOPX, FAM180B, APOD, DISP1, LYG2, LPP, RIMS3, ARSH, SNTB1, VOPP1, MSH4, LDLRAD3, ALOX5, MASP1, RIPOR2, EPPK1, FIBIN, KLK14, ELK4, IQSEC1, S100A8, LTBP4, RUNX2, KRT40, TMTC2, CC2D2A, MEIS1, ASIC4, RORC, TSC22D3, TSNARE1, ASIP, PRKCB, SRM, PLAUR, MGAT5, EHHADH, CPA3, HSD11B1, BMP4, AGAP1, GLI3, AGMO, WDFY3, ACKR1, NEURL1B, DCT, CADM4, LHFPL6, FMO3, PTPRG, MS4A8, CCK, MSX1, LETM2, PON3, THRB, LIMCH1, SLC1A4, ABLIM1, CASQ2, EVA1C, TLN2, FOXN1, PBLD, ARHGEF35, CDH4, F13A1, GPR63, PTPRM, SH3PXD2A, LIFR, NRG2, CFD, TFCP2L1, DSG1, MSI2, ARHGAP6, RFTN2, FZD4, F3, HERC1, ANKS1A, CCKBR, FOXO4, MYLIP, ZBTB16, MYCL, SNX30, KRTAP11-1, ALDH1L2, AP4E1, PGAM2, ZFAND3, PIP4K2A, CAMSAP3, AR, SNCAIP, GPM6A, RAB30, APCDD1, EVPL, BEND7, ARSJ, SLC8A1, MAN1A1, WDR86, ZNF248, ADAMTSL1, KLHL24, PTPN5, SLC47A2, GAPT, PRSS12, DOCK2, LRBA, UNC93A, MCTP2, IL20RB, PARD6G, NPR3, TCP11L2, CITED2, AMOTL1, TPPP2, PCED1B, TRDMT1, ITGA2, ARSI, DNAJC12, USF3, TCF4, KCNS3, ESR1, GPR83, CDKL5, METTL1, ATXN7, SETBP1, PDGFC, RAMP1, STS, TRAF3IP3, SORL1, ATP6V0A4, CADM3, MAP2, YPEL2, CD40, CASTOR2, SPTBN1, NELL2, CR2, ARHGEF4, FXYD5, ANGPTL1, INO80D, SLC15A2, KRT82, SLC7A11, DNAJC28, CCL22, BRAF, PSD4, SLC22A3, FAM222A, GPR160, KCNG2, IL22RA1, PRRX2, ARSG, SYNE3, RGS5, FRRS1L, TJP1, KAT6B, LRRC15, GFRA2, KLF9, GPR141, HELB, PAQR5, MFAP3L, EBF1, SLC11A1, THBS1, IVL, PRLR, LZTS1, FKBP11, MCC, FSTL3, SLC16A14, RASAL2, TET1, POLI, ANKRD45, TXNDC16, CXCR1, SHROOM2, TMEM184A, CD99L2, MID2, EPG5, FBP1, TMEM278, RAPGEF2, EGR1, STARD13, AGTR1, GPATCH4, KLF15, KCNMA1, TXNIP, LYPD6B, CCDC85B, ARL15, PLEKHD1, SHLD2, SEMA3D, SCAPER, CAPN14, WNT4, NAA30, RNF150, LY6G6D, TNKS, IL4R, MITF, LIN7A, TPCN1, GPR176, COL5A2, ARSK, CAPN5, VIT, TUBB6, MSR1, NECTIN1, KRT38, CDK6, FGD4, ADAMTSL2, C1QTNF7, PSORS1C2, GAB2, ZBTB47, RGS4, NAV2, TTC7B, FAT2, DYM, BMPR1B, TYR, PCMTD2, NPNT, MGMT, VPS13A, LVRN, DLX3, CRELD2, ADGRL3, PLA2G4F, ZNF438, APRT, DSG4, DMD, SFXN5, TREM1, ADAM22, SLC41A2, NIBAN1, SP6, BMP3, LYST, SLIT3, TM4SF5, PRKN, IFIT2, GLCCI1, CTHRC1, CD244, ALPK1, RPP38, EXOC4, AHNAK, FMNL2, PTPRZ1, COL6A1, MAML2, ATP8B4, ZNF362, RNASEL, KLF11, FHOD3, CILP, CRABP1, ALOX15, PLEKHM3, SUSD2, TSPAN1, CNDP1, FOXO3, PADI3, AOX1, SEZ6L, ROR2, DUSP9, NOX5, UNC5B, FOXN3, CHST3, NSRP1, SLC9A2, HKDC1, IDO1, ANTXR1, RAPH1, GAB3, IRF4, LAMA2, SLA, ANKRD46, OTUD1, YOD1, SEMA5A, NPTXR, SPON1, HDAC9, PDZD8, KLHL28, ANKRD16, ADAMTSL3, MMP16, DACT1, NOTCH3, DDAH1, CUL5, SSPN, CLDN8, CALCOCO1, TBC1D22A, SERPINF1, CCL26, KATNIP, MATN4, PLEKHA6, PTGFR, ECM2, FBXO42, SPTSSB, SELENOP, DUSP2, PI3, TRIM10, GXYLT2, PAG1, FAM117B, DAAM2, TEAD4, MCTP1, SNRK, SEMA4D, PGAP1, TBC1D32, IL1R2, ADGRA2, PER3, SLC4A4, LIPC, PLA2G2F, NCF1, SELL, BAMBI, RET, UST, MAGI3, LNX1, OTUB2, ABLIM3, TRIM31, SLC7A1, RNF11, TBX18, SPTB, KERA, DGKH, PTGER2, CCL19, S100Z, KANK4, SEPTIN11, IL33R, ANGPTL5, DUSP26, KRT77, FCGBP, CCDC86, ZNF521, ITIH5, NCAM1, GTF3C4, RRAD, TBC1D16, STAR, SBNO2, PCNT, POU6F1, FAM167B, OLFM2, KCNN1, MRTFB, CHST11, IGF2BP2, MS4A2, PRKCE, ENPP2, PRELP, FCN1, FYCO1, IL17RB, GAS7, HSD17B14, FMR1, LEPR, PIKFYVE, ANKRD44, SH3GL3, DCLK3, SIPA1L3, CHAC1, HVCN1, SLCO5A1, STON2, METTL8, LRP4, SOD2, CHI3L2, CHD7, PPL, CYFIP2, CCDC62, DRAM1, EGLN3, PLD1, KIZ, SLC17A9, WFDC5, COL18A1, HELZ, RGL1, AADACL3

Column: 41598_2019_42676_MOESM2_ESM.xlsx-DEGs_White_Vs_Brown-Gene_Identifier
Caption: of 2479 DEGs, of which there were 57 lncRNA and 2422 mRNA (Supplementary Table **3**)  Supplementary Table 3
Genes (465): COL21A1, ALDH1L2, ASGR2, GPRC5D, MSR1, KTN1, KLF9, LAMC3, SLCO2B1, RORC, GATA3, ETNK2, FAM180B, ADA2, FHL5, NPNT, KRT26, CCL22, NRROS, PBLD, TCEAL9, ANPEP, OTOR, ITGAX, CCL19, RAMP1, SMPDL3B, IKZF3, LGI2, CLMP, ABCG1, MIS18A, EGLN3, S100A2, HDDC2, NOX5, IFITM5, SDF2L1, COL6A2, ADRA2B, MAP1LC3C, PRRX2, SLC4A4, NT5E, CNNM2, MEDAG, CHRDL2, CILP2, CCK, MS4A8, FLT3, SSB, SYTL3, NPHS2, SLIT3, LRRC15, NCR3, PDK4, KRT4, DDAH1, CEBPE, PTGS2, PLEKHD1, OTUB2, LY6D, TNFRSF11B, SPON1, C1QA, GPRC5A, EXO1, SLC38A3, HDAC9, SLC6A15, HTR2A, TCHHL1, ZNF438, ATP5MC1, FGF7, IL17RB, CFAP57, PON3, B3GALT4, NDNF, TNF, CFD, SELENOP, DDIT4, REXO2, FGD3, TSPAN33, TNC, RAD51AP1, KRT82, FGFR4, SLC4A1, LYPD5, STAR, MRPL13, IL33R, THBS4, IL37, NR4A2, ATRNL1, CD40, SEMA5A, ASL, PLA2G4F, SULF1, LMOD1, FGFBP1, RAB44, STS, GRP, CISH, IGF2BP2, DRAM1, COL24A1, ORC1, NCF1, NPTX2, STAB1, KRT77, CD83, PRSS12, CD4, TYR, S100A8, BAMBI, DRC1, TGM6, ADAMTSL1, SEC14L5, CHEK1, GAPT, FCGBP, COLEC11, MYOM3, MCM8, IGSF10, SCARA5, ENPP5, LEPR, ARSH, KERA, GALNT17, CPAP, CBX7, RPF2, FOSL1, BFSP2, ACSM1, IL5RA, STEAP1, FHIT, HSPB8, RAB37, SPOCK2, ARSK, PTGFR, LPIN3, WNK2, PTGDR2, CHAC1, PTGES, C1QTNF9, FCHO1, PDE4C, CD3D, ITPRID1, FBP1, NSRP1, EDA, OSR1, THBS2, CD7, MYOC, IVL, PLAUR, MIX23, SLC7A8, SPINK9, ALOX5AP, PM20D1, DNASE1L3, ENTPD3, ATP6V0A4, NOP58, ITK, VNN2, LTBP4, SLAMF1, SOX6, SOX5, ICOS, WAS, HSPD1, IGFBP4, DCT, RNF39, TSC22D3, ASIC4, HMGN5, VSTM2L, KPRP, LGI3, CFP, RPRM, DNAJC2, HK3, FOS, CLEC4F, LY6G6D, MYBL1, P2RX1, SEL1L3, KCNN4, CNTN1, S100A1, RSPO3, DDC, OLFM2, SLC16A11, PPP1R16B, TYRP1, BTNL9, ECEL1, TMEM71, DBP, ARHGAP8, RNASEH2C, S100A12, SH2D5, GDPD2, CD74, NID1, NGF, HVCN1, MPHOSPH6, ALDH1A2, LIPG, PRR9, GGACT, APOD, KCNE4, ZBTB16, PDPN, C1QTNF7, SPINK7, SEC14L4, ANKRD44, SNCA, CSDC2, C1QTNF5, PLA2G2F, AGTR1, GLT1D1, LZTS1, CLCF1, CHGA, CA11, BANK1, EMG1, PLA2G3, PADI4, TBX19, SUSD2, PADI3, SOCS1, FGF21, CCKBR, TAGAP, WFDC5, NTF4, SLURP1, CDC6, CIITA, IRF4, PDE8B, MMP19, DTL, FAM111B, FOXI3, MANF, SRM, RPP25, SMPD3, ISG15, SCG3, GMPPB, WDFY4, COL6A1, C3, SGO2, PER1, ADORA3, SERPINE2, ADAMTS15, SEPTIN1, BMP2, TWIST2, CD300LF, ADGRD1, ESR1, LYG2, ACTBL2, ACADL, FIBIN, DAAM2, PLD4, DYNLRB2, SEZ6L, PSORS1C2, CHST1, CADM3, S100A3, CPNE5, NATD1, KRTAP11-1, PARM1, SRCIN1, DZIP1L, CCNP, ARSG, WNT2, CEBPZ, OTOP2, ENPP2, ADGRG3, VSIG8, CACNA2D3, NME2, SLC17A9, STK32A, METTL24, NPM3, PPM1L, CNTNAP1, SLC35D3, ABCC11, ATP12A, GPATCH4, PTPRN2, PI16, MESP2, ATP8B4, KCNK18, PRELP, SLAMF8, FBN2, PDGFRL, KRTAP3-1, SCUBE2, PER3, TM4SF5, TNFAIP6, EPPK1, ALDOC, IL13, VIT, KRT72, RFTN2, ABHD12B, HSPE1, CD6, MLANA, KCNS3, TRAF3IP3, MSX1, CA6, GP5, LPXN, UNC93A, MMP1, CILP, POLE2, SRMS, AGMO, COL6A5, ZNF793, FGF5, KIAA0408, SLC37A2, FCN1, SLC7A11, TNFRSF6B, KLK10, TPPP, JCHAIN, PLCXD2, KRT39, TNN, PITPNM3, CCR7, CLDN3, THBS1, CAPN12, ANGPTL5, SLA, PPP1R1B, HPDL, PRKN, FMO3, SRPX2, CAPN5, RNF223, AURKC, CCN4, KANK3, SH3GL2, CCL27, DGAT2, ATP2A3, PENK, SNCB, PLA2G6, CENPU, SHISA2, GNG4, FOXN1, HAL, NR4A3, BHLHE23, IKZF1, PNMA8B, CCL26, ALOX5, LTF, LDLRAD3, DOK2, GPR83, VOPP1, CD48, SELE, EIF2AK2, AADACL3, KRT40, PRXL2A, TSNARE1, LAMP3, FBXO15, DSG4, IZUMO4, TREM1, F3, AVIL, ADGRA2, TBXAS1, SMIM5, ADAM22, ADAM8, DDIAS, ITIH5, YPEL1, SLC15A2, NT5C, HSD17B14, CD244, FAM107A, PMEL, CAPN14, ISLR, CCDC80, PODN, DNAJC6, IFIT2

Column: 41598_2019_42676_MOESM2_ESM.xlsx-DEGs_Black_Vs_Brown-Gene_Identifier
Caption: of 2479 DEGs, of which there were 57 lncRNA and 2422 mRNA (Supplementary Table **3**)  Supplementary Table 3
Genes (267): PRDM5, SLC16A14, LAMC2, ANOS1, MMP1, TMTC3, CXCL8, MINDY2, ARL6, MSI2, SLC38A6, SLC4A4, PRKG2, CHRDL1, MIS18A, KRT4, GEM, DMD, CRABP1, PAG1, PLOD2, KIT, DTWD2, DKK2, S100A12, KLK6, TRDMT1, CEP290, DCT, ITGA6, PHACTR2, ZBTB16, CXCR1, RASSF8, WNT3A, INO80D, TM4SF5, ANO6, ZNF618, SERPINE2, LVRN, DMXL1, FNDC3B, BDP1, GGT5, FAM184A, CC2D2A, DGKH, CDK6, GCFC2, DEUP1, STIM2, CALCRL, SCAI, WNT3, MAN1A1, SDS, NT5DC1, CSF3R, ITGA2, ATXN1, SGO2, MLANA, FAM161A, IL18, LPP, ANKRD50, KRT38, MLLT3, LRRC17, ITGBL1, TNFRSF11B, ATP2B2, KIAA1328, TBC1D8B, FRZB, POLQ, PTPRG, TRABD2B, FRA10AC1, CLEC2A, ZFP37, MYCBP2, GULP1, LRRK2, XRCC4, PMS1, ATRNL1, NPR3, CPE, RRAD, S100Z, IRAG2, MAP2, BMPR1B, PDE1C, TTC32, CCDC39, PIP4K2A, MACC1, NCAM1, MCM8, MYBPH, CEP112, ZCCHC4, CHI3L2, PTGES, TMOD2, EVX1, TRAM2, OSBPL8, MAML2, S100A7, PRXL2A, FRRS1L, EVI5, GRK4, TBC1D32, DYNC2H1, PTPRZ1, TRIQK, PGAP1, PTGS2, DUSP1, RSRC1, MEF2A, WNT5B, IDO1, CEP135, CR2, PTAR1, CEP63, MFAP3L, NIN, RGS22, ISG20, ENPP3, CCL19, COL6A5, ITPR2, POU6F1, ARSJ, IKZF2, PHTF2, TLL2, NEK1, CUL5, NOVA1, NR4A2, PARD3B, FSD1L, CCDC112, MAP3K7CL, MME, ZNF518A, ALDH1L2, CENPE, FGD4, TSPAN1, ARB2A, PTX3, ARID4B, RIGI, HS2ST1, ACOD1, CDK14, EDNRB, EHHADH, JCHAIN, SEMA3C, CD48, DEPDC1, CENPU, FAM3B, ASIP, LGI2, SELL, GDPD2, MYBL1, LSMEM1, ATRX, LYRM7, REL, CCDC160, WIPF3, INPP4B, TLL1, AR, BTBD8, FAT4, CDKL5, KNL1, KIF18A, ARFIP1, GXYLT2, FER, SLC10A7, S100A8, KLK9, LDB2, RCAN3, FAM81A, CYGB, PGAM2, SULF1, DNAJC28, CENPK, KITLG, DPY19L4, FABP3, EEA1, ARSI, PCDH20, KLF15, ZNF248, MREG, ITPRID1, ZNRF2, LRBA, CEP162, CCDC88A, METTL8, RBMS3, HPGD, SFR1, VPS13A, PLA2G4A, IPMK, HLTF, STK3, ACKR1, METTL25, PDE5A, FAM111B, POU2F1, C1QTNF6, FOS, KDM4C, NTN4, SELP, RIF1, KLHL24, SLIT2, FCGBP, THRB, AURKC, ADAMTS4, GK5, CCN5, PRUNE2, STC2, SLC4A11, GNAQ, LNPEP, TLN2, ARHGAP11A, NCF1, ARHGAP42, DDAH1, RPRML, SCAPER, JAZF1, ADIPOQ, SAMD12, HS3ST1, FOSB, LOXL4
